Paper: PMC7345075
Source: Rummagene, which extracts columns of genes from supplementary tables. Genes are given as human symbols even where the study used another organism, and not in the table's order.

Column: v1.xml-Table_1-gene_names
Genes (12): CD63 EGFR FN1 HSP90B1 IGF2R ITGA1 LAMP1 LAMP2 LGALS3BP MFGE8 SLIT2 TNC
